Paper: PMC10728570
Gene lists read by software from the paper's tables and supplementary files (Rummagene). Names were converted to human gene symbols, whatever the organism studied; row order is not kept.

Column: main.nxml--Gene
Genes (10): C1QA C1QC C5AR1 CSF1R CSF2RB CTSS ITGB2 LCP2 MPEG1 SPI1

Column: mmc1.docx-2-Gene; mmc1.docx-8-Gene
Caption: Multimedia component 1
Genes (11): ACTC1 AIF1 APOE CD36 CILP2 CNN1 CXCL14 ITGB2 LCP1 TLR4 TLR6

Column: mmc1.docx-3-Gene
Caption: Multimedia component 1
Genes (13): ACTC1 APOE C3 CD36 CD68 CILP2 CNN1 CXCL14 FCER1G ITGB2 LCP1 S100A4 YWHAZ

Column: mmc1.docx-5-gene_symbol
Caption: Multimedia component 1
Genes (243): A2M ABCA1 ABCB10 ABCG1 ABRACL ACKR1 ACTA1 ACTC1 ACVRL1 ADAM28 ADAP2 ADGRE1 AIF1 AKR1B1 ALOX5 AMBN ANKH APOE ARAP3 ARHGAP25 ARHGAP30 ARHGAP4 ARHGAP45 ARRB1 ASAH1 ASB2 ATF3 ATP2B1 ATP6V0D2 ATP8B4 B3GNT3 BASP1 BIN2 BTK C16orf54 C1QA C1QB C1QC C2 C3 C5AR1 C9orf152 CA4 CALCR CCL23 CCL8 CCR1 CD101 CD180 CD36 CD48 CD53 CD68 CD83 CD86 CHI3L1 CHIA CILP2 CLEC14A CLEC5A CLEC7A CLN5 CNN1 COMP CSF1R CSF2RB CSRP1 CTSB CTSH CTSS CTSZ CXCL14 CXCR4 CYBB CYFIP2 CYP7A1 CYTIP DES DNAI3 DNAJB5 DNASE2 DOK2 DRAM1 DTX1 DTX4 ENPP1 EPB41L3 EVI2B F5 FAM111A FAM20A FCER1G FCGR1A FCRL3 FERMT3 FGD2 FGR FMNL1 FOLR1 FRMD4B GALNT6 GIMAP1 GIMAP4 GIMAP6 GLIS1 GLRX GM2A GMFG GMIP GNA15 GPR183 GPR34 GUSB HAVCR2 HCLS1 HK3 HOXA7 HPSE HVCN1 IFI30 IGSF6 IL10RA INSIG1 IRF5 ITGAL ITGB2 IVNS1ABP JAK3 KCNH2 KMO LAIR1 LAPTM5 LAT2 LCP1 LCP2 LGALS3 LIMS2 LIPA LRP3 LRP4 LTC4S LYN LYZ MAFB MASP1 MBNL3 MCOLN3 MFSD12 MMP19 MMP9 MPEG1 MSR1 MYO1F MYOC NCEH1 NCF2 NKG7 NT5E OLR1 PADI2 PIK3AP1 PLD4 PLEK PLTP PLXNC1 POSTN PPARG PRCP PRRG4 PSAP PTPN6 PTPRC PYCARD RARRES1 RASAL3 RBPMS RBPMS2 RESF1 REXO1 RGS1 RGS10 RNASET2 RNF128 RPS6KA1 S100A4 SAMSN1 SAT1 SCD SCIMP SCIN SCPEP1 SDC2 SDCBP SELPLG SERPINE2 SGPL1 SHTN1 SIGLEC1 SIGLEC5 SLAMF6 SLC15A3 SLC27A6 SLC37A2 SLC49A3 SLC8B1 SLCO2B1 SMPDL3A SMPDL3B SNX10 SOAT1 SPI1 SPP1 SRGN ST14 ST18 STEAP3 TCN1 TESC TIPE2 TLR4 TLR6 TLR8 TLR9 TMEM86A TNFRSF11B TNFSF15 TREH TREM2 TRPV2 TTYH2 TYROBP UBALD1 UBASH3B UNC5A VASH1 VAV1 VCAM1 VCAN VDR VNN2 VSIG4 WDFY4 ZC3H12D

Column: mmc1.docx-7-GeneID
Caption: Multimedia component 1
Genes (9): CLEC2D DAB2 EPB41L2 PDLIM7 PLD3 POSTN PSAP RBPMS2 TNFRSF12A
